Paper: PMC10115645
Gene lists read by software from the paper's tables and supplementary files (Rummagene). Names were converted to human gene symbols, whatever the organism studied; row order is not kept.

Column: 41591_2023_2268_MOESM3_ESM.xlsx-Suppl_Table-6-Unnamed_6
Caption: Twenty-one population-based cohorts were included, of which **1**  Supplementary tables
Genes (6): SLC13A3, TP53RK, WNT7A, LPAR1, ITGB5, EFEMP1

Column: 41591_2023_2268_MOESM3_ESM.xlsx-Suppl_Table-14-Unnamed_3
Caption: Twenty-one population-based cohorts were included, of which **1**  Supplementary tables
Genes (7): CCDC88C, PLEKHG1, COL4A2, STN1, NMT1, CACNB2, VWA2

Column: 41591_2023_2268_MOESM3_ESM.xlsx-Suppl_Table-15-Unnamed_1
Caption: Twenty-one population-based cohorts were included, of which **1**  Supplementary tables
Genes (15): UBE2D1, MMP12, GSDMD, SUSD1, NUMBL, PRR13, FRRS1, TAC3, ZNF335, KL, STXBP1, RIC8B, KRT20, KLHL22, POFUT4

Column: 41591_2023_2268_MOESM3_ESM.xlsx-Suppl_Table-23-Unnamed_1
Caption: Twenty-one population-based cohorts were included, of which **1**  Supplementary tables
Genes (20): ITGB5, UMPS, DOT1L, ICA1L, SMIM19, TRIM13, SLC20A2, LPAR1, NSF, SLCO1A2, LRRC37A2, LRRC25, NBEAL1, PTGR1, TBP, WNT3, MLH3, LAMC1, ZNF592, NDN
